Paper: PMC12683234
Source: Rummagene, which extracts columns of genes from supplementary tables. Genes are given as human symbols even where the study used another organism, and not in the table's order.

Column: ADHM-14-0-s001.docx-2-Gene_symbol
Genes (15): MMP2, STAT3, PTGS2, VCAM1, NFE2L2, CYBB, ANGPT1, BMP2, VIM, NFKB1, TAGLN, RUNX2, GAPDH, MYH11, ANGPT2
